Paper: PMC11940570
Source: Rummagene, which extracts columns of genes from supplementary tables. Genes are given as human symbols even where the study used another organism, and not in the table's order.

Column: biomedicines-13-00596.nxml-Table_1-Gene
Genes (8): YAP1, MAPK8, GAPDH, MAP4K4, MAPK9, ABL1, LATS2, LATS1

Column: biomedicines-13-00596.nxml-Table_3-UVB_Dose_J_cm2_mRNA; biomedicines-13-00596.nxml-Table_4-Narrowband_UVB_Dose_J_cm2_mRNA
Genes (7): ABL1, MAPK9, LATS1, MAPK8, LATS2, YAP1, MAP4K4
